Gene lists read by software from the paper's tables and supplementary files (Rummagene). Names were converted to human gene symbols, whatever the organism studied; row order is not kept.

Genes (129): PPARG ADAM10 VDR GCG EHF STAT5B EZH2 CDH1 RXRA CASR SMARCA4 AHR INSIG1 IL4 CST5 LIF MAPK14 DNMT3A NFKBIA IL5 APP F3 IGF2BP1 IL1A SORL1 IL6R TP73 HOXA10 SCGB1A1 MRTFA NR3C1 NFE2L2 IL20 HRAS FOXA2 ERBB2 ERBB3 IRF2BP2 TGFB2 ADIPOQ STK11 IL23A IGF1 HMGN3 CEBPB PSEN1 STAT6 TP63 KLF4 MYC CSF3 ATG7 ARID1A MRTFB CEBPA RARA GATA3 HNF1A ROCK2 MAFB LIPA AGT TET2 PPARA IFNG SREBF1 JUN FOS KMT2D IL13 AKT1 EFNA1 CTNNB1 TAFAZZIN SERPINB7 IL22 OSM CEBPD NR5A2 CCND1 CLIC4 HIF1A CLDN7 VCAN NCOA2 IKZF1 SRF IL6 STAT3 F2 ATF2 AR NPC1 TGFB1 PLAU MYCN TP53 ADAM17 TNF SIRT1 TWIST1 INPP5D IL1B SMARCAL1 PRDM1 NFKB1 HRH3 NTRK1 POU5F1 HFE PPARD NOS2 EGF LEP NEUROG1 IL17A APOE FOXC1 PML NR1H4 FST IL33 CD38 FOXO1 ESR1 SMAD3 HNF4A TGFBR2 MYD88
Column: 13098_2025_2042_MOESM1_ESM.xlsx-US_T1DM-Upstream_Regulator

Genes (75): JCHAIN DSG1 A2M LGALS7 DSP KRTAP11-1 KRT85 FGB APOB KRT17 CLU KRT77 KRT10 KRT33A FGA CHD2 CASP14 KRT1 KRT5 S100A8 HBA1 APOA1 APOH AHSG CFH KRT82 HP SERPINA3 CD5L HRNR SULT1C2 LTF FABP5 KRT72 SERPING1 FMO3 KRT75 AZGP1 ITIH2 PLG PRR11 KRT2 KPRP HPX GAPDH ORM1 C4BPA HBB FGG CALML5 ALB DSC1 TF SERPINA1 AFM KRT16 GC CFB APOE KRT14 CP SERPINC1 KRT33B FN1 MAGEB3 FLG2 AGBL1 BCLAF1 H4C1 ITIH1 KRT9 APOA4 C1QC C3 KRT31
Column: 13098_2025_2042_MOESM2_ESM.xlsx-raw_file_T1DM_VsHC-Gene_names

Genes (79): CFB JCHAIN APOH C1QC CHD2 MCM9 CEP126 KNG1 PLG CD5L ROCK2 FN1 HMCN1 APOA2 ALB SERPINC1 LRG1 ORM1 CFH KRT10 FGA A1BG C3 GSN APOL1 SPATA31E1 AHSG C4BPA APOE DSG1 NOSTRIN KRT6B ITIH4 AFM PRR11 ITIH1 SERPINF2 DOCK4 C9 HP HBA1 HPX AZGP1 CLU VTN FGB C7 MAGEB3 KRT2 AMBP FGG SPAST CP APOA1 APOB DRC11L PGLYRP2 APOC3 ITIH2 A2M APOA4 HRNR KRT9 RSRC2 SERPING1 TTR ORM2 GC C8A APOD PTPRU SERPINA3 SERPINA1 KRT1 FAHD1 KRT19 TF HRG F2
Column: 13098_2025_2042_MOESM2_ESM.xlsx-raw_file_T1DM-VsHC-Gene_names

Paper: PMC12801652
